Source: Rummagene, which extracts columns of genes from supplementary tables. Genes are given as human symbols even where the study used another organism, and not in the table's order.

Genes (142): APC, APC2, AXIN1, AXIN2, BAMBI, BTRC, CACYBP, CAMK2A, CAMK2B, CAMK2D, CAMK2G, CCND1, CCND2, CCND3, CER1, CHD8, CREBBP, CSNK1A1, CSNK1A1L, CSNK1E, CSNK2A1, CSNK2A2, CSNK2A3, CSNK2B, CTBP1, CTBP2, CTNNB1, CTNNBIP1, CUL1, CXXC4, DAAM1, DAAM2, DKK1, DKK2, DKK4, DVL1, DVL2, DVL3, EP300, FBXW11, FOSL1, FRAT1, FRAT2, FZD1, FZD10, FZD2, FZD3, FZD4, FZD5, FZD6, FZD7, FZD8, FZD9, GPC4, GSK3B, INVS, JUN, LEF1, LRP5, LRP6, MAP3K7, MAPK10, MAPK8, MAPK9, MMP7, MYC, NFATC1, NFATC2, NFATC3, NFATC4, NKD1, NKD2, NLK, NOTUM, PLCB1, PLCB2, PLCB3, PLCB4, PORCN, PPARD, PPP3CA, PPP3CB, PPP3CC, PPP3R1, PPP3R2, PRICKLE1, PRICKLE2, PRKACA, PRKACB, PRKACG, PRKCA, PRKCB, PRKCG, PSEN1, RAC1, RAC2, RAC3, RBX1, RHOA, ROCK2, RUVBL1, SENP2, SERPINF1, SFRP1, SFRP2, SFRP4, SFRP5, SIAH1, SKP1, SMAD3, SMAD4, SOST, SOX17, TBL1X, TBL1XR1, TBL1Y, TCF7, TCF7L1, TCF7L2, TP53, VANGL1, VANGL2, WIF1, WNT1, WNT10A, WNT10B, WNT11, WNT16, WNT2, WNT2B, WNT3, WNT3A, WNT4, WNT5A, WNT5B, WNT6, WNT7A, WNT7B, WNT8A, WNT8B, WNT9A, WNT9B
Column: oncotarget-09-6075-s003.docx-0-Supplemental_Table_2_Summary_of_Wnt-Signaling_Pathway_Genes
Caption: the difference was minor given that over 85% of all tumor samples were MSS (**Supplementary Table 3**)

Genes (13): CCND1, CSNK2A2, CTNNB1, DAAM2, MYC, PLCB2, PLCB4, PRICKLE2, PRKCB, RAC2, ROCK2, SFRP4, SFRP5
Column: oncotarget-09-6075.nxml--Gene_Name
Caption: and were associated with differential expression of miRNAs after adjustment for multiple comparisons (Table **2**)  Associations between dysregulated genes in the Wnt-signaling pathway and miRNAsCSNK2A2PLCB4SFRP4CCND1SFRP5RAC2ROCK2MYCPLCB2DAAM2PRICKLE2PRKCBCTNNB1

Paper: PMC5814196
